Paper: PMC5915992
Gene lists read by software from the paper's tables and supplementary files (Rummagene). Names were converted to human gene symbols, whatever the organism studied; row order is not kept.

Column: mmc1.docx-0-Gene
Caption: Supplementary Table 1List of Primers Used in This Study. Cloning Sites Are Underlined
Genes (18): ARAF BCORL1 BRAF FYN GAPDH HRAS KRAS LCK LYN MOS NRAS PAK1 PAK3 PRKCA RAC1 RAF1 SRC YES1
